Paper: PMC10652587
Gene lists read by software from the paper's tables and supplementary files (Rummagene). Names were converted to human gene symbols, whatever the organism studied; row order is not kept.

Column: 12951_2023_2211_MOESM1_ESM.docx-0-Primer_name
Caption: comparisons were utilised to calculate the relative levels of mRNA expression. The primer sequences (P**1**)  Additional file 1: Figure S1. Screening for H2O2 Concentrations Inducing Cellular Senescence. Figure S2. MVs SEM in 20-day immersion solution of Hydrogel. Figure S3. Expression of senescence hallmark in chondrocytes in vivo experiments. Figure S4. Observation of mitochondrial morphology in ATDC5 cells, in vitro experiments. Figure S5. Detection of cell senescence-related proteins in ATDC5 Cells. Table S1. Primers sequence of each gene in the experiment
Genes (7): CDKN2A, FIS1, GAPDH, MFN1, MFN2, OPA1, TP53
